Source: Rummagene, which extracts columns of genes from supplementary tables. Genes are given as human symbols even where the study used another organism, and not in the table's order.

Genes (10): ABCA7 APOE BIN1 CD2AP CD33 CLU CR1 MS4A6A PICALM TOMM40
Column: v1.xml-Table_5-Gene

Paper: PMC7321835
